Paper: PMC10252000
Gene lists read by software from the paper's tables and supplementary files (Rummagene). Names were converted to human gene symbols, whatever the organism studied; row order is not kept.

Column: animals-13-01731.pdf-2-Symbol
Genes (9): VTI1B, PC, ACSS2, AP3B1, TRMT10A, PID1, MLPH, PRKAG1, SPIN1
